Paper: PMC6962762
Gene lists read by software from the paper's tables and supplementary files (Rummagene). Names were converted to human gene symbols, whatever the organism studied; row order is not kept.

Column: main.nxml--Gene
Caption: of each forward and reverse primer corresponding to a concentration of 5 μM (See **Table 1**)  Primers and PCR conditionsAdipogenic markersLPLPPARGOsteogenic markerALPLChondrogenic markersACANBGNCOL2A1COMPFMODHypertrophic markerCOL10A1Housekeeping geneEEF1A1
Genes (10): ACAN ALPL BGN COL10A1 COL2A1 COMP EEF1A1 FMOD LPL PPARG
